Paper: PMC7543369
Source: Rummagene, which extracts columns of genes from supplementary tables. Genes are given as human symbols even where the study used another organism, and not in the table's order.

Column: ezaa312.nxml--Diagnosis_date
Genes (5): ACKR2 CENPX DIO3 UBA7 USE1
